Paper: PMC6020354
Gene lists read by software from the paper's tables and supplementary files (Rummagene). Names were converted to human gene symbols, whatever the organism studied; row order is not kept.

Column: 13059_2018_1451_MOESM6_ESM.csv--Unnamed_0
Caption: for inter-species differences in transcript levels. We first considered normalized ribosome profiling data from 93**6**  Species-specific protein translation. A .csv table of raw ribosome profiling counts listing genes that are quantifiable in at least one species (see details on criteria in “Methods”). Columns of Boolean labels indicate whether or not a gene is expressed in a species and whether a gene is only expressed in that species. (CSV 103 kb)
Genes (842): A2M, ABCG2, ACKR1, ACOT4, ACP7, ACSM3, ACY1, ACY3, ACYP1, ADA2, ADAM28, ADAMTS14, ADAMTSL2, ADGRE1, ADIRF, ADORA2A, ADRB2, ADTRP, AFAP1, AFAP1L1, AGBL3, AGMAT, AGPAT2, AGPAT4, AKR1C3, ALDH1A1, AMN, ANGPT2, ANGPTL6, ANKMY2, ANKRD65, ANO5, AOAH, APBA2, APELA, APIP, APOD, ARL16, ARMC2, ARMCX6, ASB13, ASCL5, ASTN2, ATP1B2, ATP5F1B, ATP5MF, ATP5MK, ATP6V0D2, ATP8B1, ATP8B4, AVPI1, B3GNT7, B4GALNT3, BAIAP2L1, BBS12, BBS2, BEX1, BHLHE41, BIK, BIN2, BMP4, BNIP5, BRME1, BSND, BTNL3, C11orf16, C19orf81, C1GALT1C1L, C1QTNF1, C1orf54, C1orf56, C20orf204, C2orf72, C6orf52, C8orf88, C9orf85, CA4, CA8, CACFD1, CACNA1E, CALHM2, CALHM6, CAMK1, CAMK1D, CAMP, CAPNS1, CARD9, CASP5, CASS4, CASTOR1, CAV1, CAVIN1, CAVIN3, CBY1, CCDC127, CCDC138, CCDC152, CCDC198, CCL1, CCL17, CCL19, CCL2, CCL20, CCL28, CCN3, CCND1, CCR1, CCR5, CCR6, CCR8, CD160, CD163L1, CD1D, CD2, CD200R1L, CD247, CD276, CD300A, CD300LB, CD300LG, CD3D, CD3E, CD52, CD58, CD72, CD84, CD8A, CDC26, CDC42BPB, CDC42EP5, CDCA4, CDH1, CDH17, CDK14, CDKL3, CDKN1C, CDR2L, CEND1, CEP19, CETP, CFD, CFH, CFI, CGRRF1, CHCHD10, CHCHD2, CHCHD3, CHMP4C, CHRNA5, CHST6, CKS1B, CLCN4, CLDN7, CLGN, CLIC2, CLIC6, CLMN, CLNK, CLU, CMA1, CMC1, CMTM1, CMTM6, COA7, COL11A1, COL5A1, COL6A5, COL8A1, COQ7, COX7A1, COX7C, COXFA4L3, CPE, CPNE2, CPNE5, CPQ, CR1, CRCP, CRIM1, CRTAM, CSF2, CSPG5, CSTA, CTBP2, CTHRC1, CTSL, CTTNBP2NL, CXCL16, CYB5D2, CYP27A1, CYP2U1, CYP4V2, CYP7B1, CYS1, CYSLTR1, DBNDD1, DCN, DCUN1D3, DDIT3, DDIT4L, DDN, DEF8, DENND10, DEPP1, DHFR, DISP1, DLC1, DMKN, DMRT2, DNAJC7, DNASE1L3, DOK4, DRC10, DRC8, DSC3, DTX1, DUSP19, DVL1, DYNLRB2, DYNLT2B, DYNLT3, DYRK4, E2F3, EDN1, EEF1A2, EEF1AKMT2, EFNA4, EFNA5, EGFL6, EIF1AY, EIF2S3, EIF4A1, EIF4EBP3, ELF3, ELK1, ELMO3, ELOC, EMB, EMID1, EMP1, ENG, ENKD1, ENOSF1, ENPP5, ENTPD2, EPDR1, EPHA4, EPHB1, EPHB2, EPHX1, EPS8L1, ERFE, ERICH5, ERLN, ESX1, ETV4, EVA1B, EVC2, F12, F13A1, F5, FABP3, FABP5, FAM110A, FAM171A1, FAM178B, FAM194C, FAM32A, FAM50B, FAM89A, FARP1, FASLG, FAT1, FBLN2, FCER1G, FCRL3, FDCSP, FEN1, FERMT2, FGF2, FGFR4, FITM2, FKBP1B, FKBP7, FN1, FN3K, FOXA3, FOXP3, FRY, FSD1, FSD2, FUNDC2, FXYD2, FZD6, G6PC1, GAB3, GABARAPL1, GABPA, GAL, GALNT14, GAS6, GATA3, GDA, GDPD5, GEMIN7, GGT1, GJB2, GK, GLDC, GML, GNAI1, GNAO1, GNAT2, GNG7, GNG8, GPAT3, GPC4, GPC5, GPC6, GPR157, GPR171, GPR35, GPRC5C, GPRIN1, GRAMD4, GSTA4, GSTM2, GSTM3, GSTM5, GSTO1, GSX2, GTF2H3, GYG1, GZMK, HAPSTR2, HDAC1, HEY2, HEYL, HHIPL1, HLX, HMGN1, HMGN3, HNRNPA1, HOXA7, HPGD, HSBP1L1, HSD11B2, HSD17B1, HSD17B14, HSD17B6, HSP90AB1, HTR6, ICAM2, IDO1, IFI27L1, IFNG, IFNLR1, IL13, IL18RAP, IL1A, IL7R, ILDR1, INCA1, ISCU, ITGA11, ITGA9, JAM3, JDP2, JPH4, KCNK1, KCNK13, KCNK6, KCNMB1, KCNMB2, KCTD9, KHK, KIAA1217, KLF2, KLHL12, KLK15, KRABD4, KREMEN2, LAMA1, LAPTM4B, LBHD1, LCK, LCN15, LDLRAD4, LGALS12, LGALSL, LGR6, LHFPL3, LILRB4, LMCD1, LMTK3, LRG1, LRRC23, LRRC25, LRRC26, LRRC32, LRRIQ3, LSM1, LTBR, LUM, LUZP1, LYL1, LYSMD2, LYZ, MADCAM1, MAJIN, MAL, MANEAL, MAPK13, MAPK8IP1, MATN1, MCAM, MCRIP1, MDK, METTL15, MEX3A, MGST1, MICALL1, MICB, MIEF2, MIMS1, MIS12, MKS1, MMP14, MMP15, MNDA, MOB3B, MOCOS, MPPE1, MRNIP, MRPL35, MRS2, MS4A15, MS4A8, MSRB2, MSX1, MT4, MTARC2, MTHFSD, MUC13, MVB12A, MYBPC2, MYOF, MYPOP, NACC2, NAPSA, NAT1, NAT16, NCR1, NCR2, NCR3, NDN, NDUFA3, NECTIN1, NECTIN2, NEDD8, NEIL1, NEXMIF, NGFR, NICOL1, NINJ2, NKIRAS1, NLRP2, NMU, NOXA1, NPDC1, NPM1, NPRL2, NR0B1, NR2F2, NRGN, NRSN2, NSA2, NSRP1, NUDCD2, NUDT7, NXN, OCLN, ODAPH, OSR2, OSTC, OTUD4, OXTR, P2RX1, P2RX5, P2RY1, P3H2, PARG, PARM1, PAX2, PCBP3, PCMT1, PDE6G, PDGFC, PDGFRL, PDHA2, PDX1, PDZK1, PEAK1, PEG10, PERP, PET100, PFKFB1, PGAP4, PGD, PGGT1B, PGK2, PIEZO2, PIGZ, PILRA, PIMREG, PINK1, PIP5K1B, PKDCC, PKN3, PLA2G3, PLA2G4A, PLAAT3, PLAU, PLAUR, PLD6, PLEKHA8, PLIN2, PLK3, PLS3, PLXDC2, PMEPA1, PNO1, PNP, PPIC, PPID, PPM1E, PPP1CC, PPP1R14A, PPP1R14C, PPP1R1B, PPP4R3A, PPY, PRDX3, PRELID3B, PRIMPOL, PRKAR2B, PRKCA, PRR19, PRR5, PRRT3, PRSS41, PRSS57, PRXL2B, PSMC1, PSTPIP1, PSTPIP2, PTCRA, PTGES, PTGIR, PTHLH, PTMA, PTPRR, PUDP, PXMP2, PYGL, PYHIN1, QTGAL, RAB19, RAB38, RAB3B, RAB3C, RAB4A, RAC3, RAD1, RAMAC, RAMP1, RASA3, RBIS, RBPMS, RBPMS2, RDX, RELL2, REXO4, RGS19, RHEB, RHOBTB1, RHPN2, RIMBP2, RIN3, RNASE10, RNF103, RNF125, RNF130, RNF135, RNF168, RNF5, RNFT2, RORA, RP9, RPF2, RPGR, RPL10L, RPL12, RPL15, RPL23A, RPL32, RPL34, RPL35, RPL37, RPLP1, RPP25L, RPS12, RPS16, RPS4X, RPS6, RPS8, RPSA, RRAS2, RSAD2, RTN1, RUFY4, RUNDC3B, RUSC2, S100A1, SACK1H, SAMD10, SAV1, SCAMP5, SDAD1, SDC1, SDHA, SDHAF2, SECTM1, SELENON, SEMA6B, SEPTIN10, SERPINB10, SERPINB6, SERPINH1, SH2D4A, SH3BP2, SH3PXD2A, SH3RF1, SHF, SHISA8, SIAE, SIGLEC6, SIRPG, SIX1, SIX5, SLC16A6, SLC25A2, SLC25A35, SLC29A2, SLC2A9, SLC35E2B, SLC35E3, SLC35G2, SLC37A2, SLC46A1, SLC49A3, SLC52A1, SLC60A2, SLC68A1, SLC7A14, SLC7A2, SLC7A4, SLC7A7, SLC8A1, SLCO4C1, SLFN13, SMPDL3A, SNAI1, SNCB, SNRPD2, SNRPF, SOCS4, SORCS2, SORT1, SP140L, SPARCL1, SPATC1L, SPCS2, SPINK2, SPINT1, SPN, SPON2, SPRED1, SRD5A3, SRGAP2B, SRPK3, SSH3, ST14, ST3GAL6, ST8SIA6, STAC3, STAG3, STAP2, STEAP1, STEAP2, STEAP3, STEEP1, STK32C, STS, STX2, SUCNR1, SULT1C4, SULT2B1, SUMO3, SWSAP1, SYCE2, SYN1, SYNDIG1L, SYNGR3, SYPL2, SYT9, TAX1BP3, TBCA, TBX15, TBX20, TBXT, TCEAL1, TCEAL8, TDRP, TENM3, TFB2M, TGFB1I1, TGM2, TGM5, THAP2, THBS4, THEM4, THEMIS, TICAM1, TIGIT, TIMCC, TIMD4, TIMM8B, TIMM9, TIPE1, TIPE2, TM4SF1, TMA16, TMEFF1, TMEM163, TMEM170A, TMEM176B, TMEM220, TMEM254, TMEM266, TMEM54, TMEM74B, TMEM91, TMSB4X, TNFAIP2, TNFRSF10A, TNFRSF18, TNFRSF21, TNFSF13, TNFSF14, TNFSF15, TNFSF8, TNNI1, TP53I3, TPPP, TPRN, TREML2, TRIB2, TRIM59, TRIM69, TSC22D2, TSPAN11, TSPAN12, TSPAN13, TSPAN18, TSTD1, TTYH2, TUBA4A, TVP23A, TXN, TXNDC12, TYROBP, TYW1, UBD, UBE2L3, UBXN2B, UFSP1, UPB1, UPK2, UTS2B, VCF1, VGF, VNN2, VSTM2L, WDR89, WHRN, WNT11, WNT16, WWOX, XRCC2, YES1, ZAP70, ZBTB14, ZBTB3, ZCRB1, ZFP14, ZFP36L2, ZFPM1, ZNF100, ZNF121, ZNF14, ZNF140, ZNF175, ZNF205, ZNF260, ZNF268, ZNF302, ZNF32, ZNF324, ZNF43, ZNF503, ZNF528, ZNF543, ZNF557, ZNF563, ZNF565, ZNF629, ZNF649, ZNF682, ZNF699, ZNF736, ZNF771, ZNF774, ZNF780B, ZNF782, ZNF784, ZNF844, ZNF846, ZNF880, ZP3, ZPBP2, ZSCAN22
